Gene lists read by software from the paper's tables and supplementary files (Rummagene). Names were converted to human gene symbols, whatever the organism studied; row order is not kept.

Genes (43): RPL31, RPL22L1, CRNKL1, RPL14, RPL21, USP7, RPL34, HNRNPR, LSG1, GTPBP4, NOB1, RPS25, NUCLEOLIN, WDR5, RPL8, RPS26, RPL19, KPNA3, RPS27A, NPM1, DDX21, RPL13A, NOP2, RPL27, RPL35, RPL32, RPL23A, EIF4B, NAP1L1, PDHB, YBX1, H1-4, RPL4, RPL37, FBL, AP2B1, SERBP1, RPL18, SYNCRIP, RPL7, RPL18A, KIF22, RPL6
Column: 42003_2021_1945_MOESM7_ESM.xlsx-Chd8_MS-Unnamed_1
Caption: mouse and human (STRING, see the “Methods” section) as main CHD8 partner (Supplementary Data **4**)  Supplementary Data 4

Paper: PMC8050208
